Paper: PMC4657999
Gene lists read by software from the paper's tables and supplementary files (Rummagene). Names were converted to human gene symbols, whatever the organism studied; row order is not kept.

Column: pone.0143313.s004.xlsx-l-Unnamed_3
Caption: heart specific functions and diseases included IL6, ITGB2, PTGS1, PTGS2, ADRB3 and MAPK13 (see **S3 Table**)  Functional Analysis computed by IPA.(a) LV biological functions, (b) LV tox functions, (c) LV pathways, (d) LV networks, (e) LV toxicity lists, (f) miR-133a-3p, miR-22-3p and miR-26b biological functions, (g) miR-133a-3p, miR-22-3p and miR-26b tox functions, (h) miR-133a-3p, miR-22-3p and miR-26b pathways, (i) miR-133a-3p, miR-22-3p and miR-26b networks, (j) miR-133a-3p, miR-22-3p and miR-26b toxicity lists, (k) reference miR-1 biological functions, (l) reference miR-1 pathways, (m) reference miR-1 networks, (n) miR-1a biological functions, (o) miR-1a pathways, (p) miR-1a networks.(XLSX)  Click here for additional data file
Genes (28): IL6, MYC, RAN, PLAU, NOS3, YAP1, MX1, IL10, SOD1, SLC2A3, CXCR4, PRL, MTNR1A, IL2RA, CSNK2B, FSHB, PHKG2, AGPAT1, IL13, CAV2, EIF1AX, BTG2, GATA3, LPAR1, HNF4A, PLAUR, CYP17A1, PTGS1
